Paper: PMC2892072
Source: Rummagene, which extracts columns of genes from supplementary tables. Genes are given as human symbols even where the study used another organism, and not in the table's order.

Column: 125_2010_1736_MOESM1_ESM.xls-Sheet1-Unnamed_1
Caption: Effect of insulin and C-peptide on SV-SMC gene expression. a SV-SMC migration towards **1**  (XLS 44 kb)
Genes (89): ACACA ACOX1 ACTB ADRB3 AEBP1 AKT1 AKT2 AKT3 ANG ARAF B2M BCL2L1 BRAF CAP1 CBL CEBPA CEBPB DOK1 DOK2 DOK3 DUSP14 EIF2B1 EIF4EBP1 ERCC1 FASN FBP1 FOS FRS2 FRS3 G6PC1 GAB1 GAPDH GCK GPD1 GRB2 GSK3A GSK3B HK2 HPRT1 HRAS IGF1R IGF2 IGFBP1 INS INSL3 INSR IRS1 IRS2 IRS4 JUN KRAS LDLR LEP MAP2K1 MAPK1 MTOR NCK1 NOS2 NPY PCK2 PDPK1 PIK3CA PIK3R1 PIK3R2 PKM PPARG PPP1CA PRKCG PRKCI PRKCZ PRL PTPN1 PTPRF RAF1 RETN RPL13A RPS6KA1 RRAS RRAS2 SERPINE1 SHC1 SLC2A1 SLC2A4 SORBS1 SOS1 SREBF1 TG UCP1 VEGFA
